Paper: PMC12818244 (part 2 of 5)
Gene lists read by software from the paper's tables and supplementary files (Rummagene). Names were converted to human gene symbols, whatever the organism studied; row order is not kept.

Column: mmc4.xlsx-Cluster_EPI-P2G_associated_gene
Genes (2387): NMNAT3 SUN3 PGBD2 ANLN STAC PEDS1 H2AC25 PKN2 MKX LRP4 NELL1 CNTLN GALNT17 CCNT2 EPHA7 TMTC2 ST3GAL4 SLC39A2 ATR TMPRSS2 PCDH20 FRMPD3 CLIC6 ESRP1 CPNE8 TAX1BP3 GPD2 NID2 KIF5C BMP1 DND1 DNAJC6 LDLR LPCAT1 RFC4 PGCKA1 GATA3 GMDS PFKFB2 PEAK1 TMEM132D SLC35D3 SORT1 FLNC LRFN5 KDM7A L1CAM THSD7A ADA2 HPSE2 CASTOR1 EIF5B MARCHF11 TAC3 SMPDL3A PATZ1 YPEL4 SOHLH2 RAB11FIP3 FUT2 RDH5 TMEM163 ASXL3 SERINC1 TARS3 KCNK13 TXLNG ALPK1 CHSY1 CHD9 TIE1 TNFRSF12A TBC1D22B SSBP4 C6orf52 RNF182 LGR4 SNX8 ADGRA2 SLC26A11 SLC43A2 DACT3 CYP7B1 GFRA1 CPT1A CCDC88C SPMIP10 KIRREL1 ITPR3 FLYWCH1 SLIT2 DNMT3B ST3GAL2 SLC27A6 ZNF483 SLC4A10 RNF125 ATOSA FGFR2 TRIM9 ACACA MTDH CYP39A1 C9 DOCK5 TIRAP SSR4 SEPTIN6 ARX EPS8L2 NCF1 TASP1 ATP6V1B1 ADGRA3 RTN4RL2 FGF19 MPIG6B RAPGEF1 IL6 GOLIM4 CPEB2 RNF152 CD47 ELOVL1 SCN8A ARK2C TLN2 SLC10A4 PAQR5 CROCC NLRP12 JPH1 PLOD2 PTPRF TMX4 PRKCA IL31RA PDCD4 GLI1 CDC42EP5 CCDC34 NHS NCAM1 SH3BGRL3 PRKG1 SOX2 MMP17 SFT2D1 PPP2R5C ZC3H13 LPIN1 NES LHFPL2 TOP6BL PRR13 SLC16A7 SULF2 RAB3C TMCC3 ANKEF1 SLC43A1 PDCD11 RHOA GPX6 CDC42BPB NTSR1 CCDC181 GCNT2 SLC24A2 KLHDC8A PRMT1 GRM5 IL1RAPL1 TXNDC11 GABRG3 SLC37A1 RAB8B CBX5 TLK1 NAP1L1 NR5A2 COL8A1 MNAT1 AMPH DNMT3A MMP28 PYCR3 MGMT DUSP15 TRIM63 COL14A1 NMD3 NAV2 MYBL2 CDH13 FGD1 SCARB1 NELL2 CACNA1I IHH ELAVL3 OR51G2 CDC14A NOSTRIN NKIRAS1 CTDSPL ZDHHC6 SLC35F3 PALM FRZB PABPC4 AKAP5 PPFIBP1 ATP8A1 RPS15 TBC1D1 TNNT2 B4GALT6 HIBCH CNOT6 PDPK1 CST6 ZNF423 TBC1D23 ENSA RIMS2 ZNF593OS GRM4 DACH1 FBLN1 SIRT1 NPL ESPNL LRRN1 RBPJ FADS3 TAF7 NBEA KCNN1 KCNG3 PLCG2 RPS6KA5 PITX1 TENM1 CFTR TTC7B ZNF106 MYO1D KRT18 PRR16 ZNF773 TDRD10 CS CYLD FIGN CRHR1 ZNF711 GTF2I ZBTB7C SLC7A2 IFT74 GIGYF1 LRRC59 AKT3 SLC20A1 ENPP5 SLC25A24 ADCY10 NUDT21 MMP2 CBLC C20orf96 BTRC SMARCD3 CNR2 ANKRD27 C14orf132 JPH4 ZNF644 CHL1 ZNF268 GPRC5B SOX17 STARD10 SIGMAR1 LTB4R2 TNFRSF19 SMPD3 ST6GALNAC3 CACNB4 PITPNM1 DYRK3 FGF14 HSD17B13 KCNJ3 HIP1 UNC79 RASSF6 PPFIA3 PARP1 NUP85 ADD2 GUCY1A1 TBC1D30 HNF4G PNISR SLC30A4 LHFPL4 GRTP1 ZC3HAV1 FUNDC1 NUDT5 NOTCH1 SAP30L LRRK2 SRRM4 SLC34A2 NFASC TDRKH QTGAL WWC1 C8orf88 BCLAF1 TSEN2 ERH RNF114 KCNQ2 ELP4 HEG1 SHB RPN2 P3H4 DPYSL2 PRKCH GPX8 NPEPPS TTLL7 BEX5 CCNG1 RSL1D1 FAM110B FAM169A ADD3 NETO1 RASGRF2 SEMA4D NUP107 FBXL17 SMC1B IL17D SRR UPF3B SYNGAP1 UBXN2B COL2A1 TEC ASTN1 RDH10 LHX5 MAPK8IP2 USP15 TP53INP1 AP3B1 NIBAN1 ARMC9 SPTSSA DOT1L MYEF2 PHF3 MATK DIAPH1 STK38L SCRN1 ARCN1 SPRED1 FST ACER2 TCEAL9 FAM178B IMMP1L SLC45A4 FBXO3 SYNE3 PHYH KCNAB2 CLIP3 SEMA4C CAAP1 MYSM1 TLR7 CYP11A1 PKP1 DLG1 KCNC2 SERTAD4 COX5A CBFA2T2 CNOT10 NOD2 MSMO1 GAD2 NDST3 SAMD13 LRRC8D WDFY2 N4BP3 TMEM94 ASNS PALLD ENO2 MAP4K3 STIM2 RTKN2 ZBTB16 XRCC3 FBN1 SYTL5 CLDN1 ADGRV1 F11R DNAJC25 PHACTR4 PPP1R14C DSC3 GRIA2 PDIA6 H2BC26 ENGASE QSOX1 AHI1 MEIOC USP4 SGK3 MED21 KCNJ2 DNAI4 VOPP1 FRAS1 RARS2 SLC25A27 KLF17 GABRA4 ASXL2 GJB1 LEPR PLD5 CRLF3 GFOD1 HDGFL2 DHTKD1 RBM25 IVNS1ABP SHISA2 PECAM1 CEP126 KIAA1549 LDB2 XK CARD10 PCSK5 CHST11 GBF1 SFXN5 POR USP44 CGNL1 ARFIP2 BICDL1 SLC1A5 ELAPOR2 PSIP1 TRPM6 CHFR BNC2 CRYBG2 RPRD1A ADGRB2 AP1S2 POT1 SCN2A ZNF654 FAM53C RRM2B GLRX SPATS2 RAB6A FARP1 RRAD TRIM29 PNPLA8 PAK6 GJA10 MBLAC2 PDE4C NFYA ENPP4 CACNB2 RHBDD1 CSNK1G3 TLL2 TYRO3 CLIP4 DEPTOR HSD17B12 LHFPL3 CDC42 LCLAT1 POLA1 NCALD NSG1 ATP2B1 RNF220 CALCRL WDR82 TRIB2 MGST1 EGFLAM RNF180 PTGES ALPL CHAC1 GNA14 NR1H3 ITGA4 GLIPR1 COX7A2L TMEM65 TLE5 RBM20 SPACA1 SLC35E3 EFCAB5 KCTD6 MDK ITGA7 WAPL SF3A3 PHF21B CERS6 DPYSL3 DENND4C ASH1L ADAMTS14 SLC30A2 TIA1 NFIA SHLD2 SCPEP1 KCNC3 ST3GAL1 MRPL13 PNKD IGF1R CBLN4 UCHL1 CHN2 PRDM14 ANGPTL2 ABL1 PXDN FGF21 NDRG4 PCSK1N DUSP11 FKBP1B PPL SNRNP200 GRB10 RHOU OLFM2 DTNA PAN2 FBXL20 PIK3CD TMEM132C ZNF791 PLCB1 VRTN USP10 IRF2BPL ELAC2 CEMIP2 PSME2 TMEM95 RUNDC3B BOD1L1 COL4A4 CCDC6 PLPP4 GREM1 DLGAP3 SLC22A17 CDC42SE2 PAK1 TEKT3 SCML2 SERPINH1 ZNF354B ITSN2 SPOCK2 EFCAB11 CDC42EP4 BORCS7 NRG2 UBE4A RBM47 H3-3A RNASE12 PRKG2 ABTB2 SLC2A13 LIMA1 VIM ADAMTS16 SALL2 RARG SASS6 MYO1A SNAP91 RMND5A ALPK2 HNRNPM NFE2L2 ALOX5 GM2A ZNF148 GABRG1 ACSS2 GLCCI1 RETREG1 SYT11 CHIC1 PAQR8 RAD51AP2 STAU2 RBM39 PID1 RANBP2 ARMH1 TRANK1 NKAIN1 KLK6 RAPGEF4 FA2H SHISA9 NSUN7 ODAD2 OPALIN RALGPS1 TBC1D13 ARPC2 SLC16A3 PRCP TNFAIP3 SLC2A12 METTL8 FOXB1 ERAS GDPD5 RBMS1 MPHOSPH9 FAM219A DNMBP CCDC15 RDH11 MMP14 SESN3 SGO1 CREB3L2 OGDH SLC16A9 SAP30 PDE1C SMO ITGB1 ARSA AMOT IGSF8 BRAF PIK3C2A MPDZ SEC61G SGPP2 RASSF8 CERS4 NCOA3 SH3D19 KLF9 SH3RF2 PATJ TOP1MT SLITRK3 WNK3 PIP4K2C GABRB3 DSTN TMEM63C SLC7A3 VSTM2A PLIN2 HCN1 PSD3 ABHD17B ZDHHC13 CHST7 PGBD5 POP1 NWD2 ARL4C MLXIP EPC2 DNER HFM1 NCOA7 TFF1 IL6R ABCA2 CACNG7 USP49 TACSTD2 ARB2A ZNF182 NGF SAV1 IQGAP1 TMEM218 HDGFL3 TMEM196 B3GNT7 DPYSL5 PUS10 SLC1A3 SPECC1 B3GLCT GRAP2 HDAC1 BNC1 CAMKV RHBDF2 CEACAM20 PRPF18 PIP4P2 FAM111B EIF1B GABRE ARHGAP45 SNX9 TSPYL5 KIF1A SLC49A3 SCARB2 EZR IL20RA PRRT3 ENDOD1 AVL9 HS6ST3 PAPPA IQCK FGFR3 CREB1 ANKS4B MCOLN2 DNAJB1 BCAP29 SUPT3H SYT14 NCK2 SYNE2 SH3GLB2 PPP2R3A RSPO2 RALGPS2 ERGIC1 EXT1 CSNK1G2 DNASE1 FDXR LMOD1 CLN5 ITGB3 CTNS FAM135A WDTC1 RAP1GAP KLC1 BEX3 NRG1 LANCL1 EI24 TUBA4A GTPBP8 RHBG EFNB2 SLAIN1 CXCL14 VPS54 VIT SLC25A3 HSPA8 SLC6A9 ACVR1B SHQ1 GLIPR2 NPHP4 GRM8 COLEC12 FGF4 DSTYK SLC25A22 CARD19 PDGFC PLCB4 RESF1 DPF3 C14orf39 ABTB3 L3MBTL2 RTN1 ZNF385C GLO1 ZFHX4 PKIB MINDY2 SYK DCDC1 GIPC2 TRIP6 DSG3 ATF6 TMEM86A THSD1 PAK5 GAS2 PTTG1IP ST3GAL6 URB1 CPSF6 KAT6B ELF3 RRP15 ATP6V0A1 ZNF536 F2RL1 NEK5 XPO4 TMC5 MTAP GPRC5C NOL4 PLSCR4 AKAP12 REELD1 PLA2G15 HEMK2 MPV17L2 WTAP SLC24A5 TRPC1 ARL15 SNTA1 DSC2 PHF8 ATRN SAMHD1 IL27RA SIAE RALGAPA1 PIK3R1 GABRA5 PAIP2 CELF5 PRR14L LUC7L3 RGS9BP PRPSAP1 GRAMD2B EMB BCAR3 TOGARAM2 CREG2 CCK CPLX2 SSH2 PCDHAC2 STXBP6 AP1AR ABHD10 MCM5 CABCOCO1 MOSPD1 PTGIS B3GNT2 KIF11 LHPP CYP2S1 PCYOX1L LRTM1 MARK1 SEMA3B NDRG1 PIK3R5 CNR1 CACNG8 ENTREP1 ME1 CSTF3 DACH2 LUC7L2 KIF24 RRAGD FNDC3B SLC23A2 OSBPL5 PRKAG2 TEAD4 SANBR TMEM26 GLIPR1L1 ZFR2 PLA2G7 SSBP2 CALHM5 SPSB1 ENTREP3 C2CD2 PMP22 CEP170B RIPOR2 COL9A1 DENND2D NUAK1 ZDHHC15 PSAP RASSF1 PDSS1 NICOL1 RAP2A SEL1L3 SATB2 SLC44A2 USH1C SLC7A8 NIP7 ID4 GCNT4 G3BP1 WNT9B FGR LAMB1 ARHGAP21 MED12L SURF4 KDM6A FNBP4 FASN RBBP5 SFRP2 FAM135B IFT88 SLC9A3 RFX3 ABHD4 UTRN MSRB3 MLLT10 SAMD4B JADE1 EIF4A2 STX1B ARFGEF3 DOCK9 GABRB2 FUBP1 CYP17A1 TCF12 TFAP2C MTHFD1L CCDC117 ARAP3 FBXO41 PDIA4 ACOX2 BCL7B RIC8B RUNX1 STOX2 LRRC3B SPOP ATL1 SLC25A13 GABBR1 ARL8B GABRB1 ATRNL1 DHX36 CPPED1 CCDC39 GRIK3 BAIAP2L1 XPO7 EFEMP1 ZNF286A MED17 SLC44A5 PTMA ASMT ADCY8 PARVA EXTL3 IRS2 WNT11 PPP1CC EMC10 C12orf56 GJC1 GSDMD TPM2 ATG5 KANTR STK32B ARL3 GUCY1A2 GPRASP2 TBC1D4 LARGE2 CNN2 PDP2 KIFC1 MTA3 HEXB INO80D BTBD2 POU3F3 MANEAL NPY IRF9 RCC1 CDA USP9X EMP2 FUT1 TTYH2 PRTFDC1 ADAMTS1 SLC17A7 FGF10 NTNG1 NT5DC1 CDCA7L MMD KLHL14 ELOVL5 TRAPPC9 ABHD6 RASGRP1 ENO1 TRAK1 MARCHF7 S100A14 MAPRE2 PTPRS C12orf75 PCYT1B LAMA5 NEK7 EPOP PLAC9 UNC5C OTX2 PPARG TMED9 SPOCK1 WNT3 FDX1 GJB3 GRAMD1B MAP3K12 IGSF3 TSLIG3A HIPK2 VARS1 DLC1 ZDHHC14 LAMC1 RUSC1 PCDH10 G2E3 SPINT2 SYNE4 OSBPL6 PRKCI GALNT13 SLC38A5 ANKRD44 NCAN CNNM1 CRYBG3 ANO5 PIAS1 GAS6 ADCY9 PXK POGLUT3 ZNF667 ZFP91 TK1 ARHGEF16 FURIN MFAP5 U2SURP TBC1D10A IFNGR1 BTBD9 TBX3 PPHLN1 PDK3 SMCHD1 RBMXL1 LPAR4 RNF44 DYDC1 PLAUR DHRS11 EGLN1 CAV1 KIRREL2 ZSWIM4 ULK2 MYL3 CAPN2 P2RY14 KIAA1549L PXN MTTP BEX4 PEX5 MYRIP YBX3 CD34 NUCKS1 FOXO1 PRSS12 TMC7 AMOTL1 GALNT7 PHTF2 KLHL5 BTBD8 CHST9 TEAD3 TBCEL BMPR1A CYB5R3 ZBTB44 SCN1A MALT1 ASS1 KCNK5 MEIS3 DPYS CCDC40 DENND5B KLK5 CNN3 MSI1 HSPG2 PLEKHM3 ZYG11A CACNA1A KCNH8 FNBP1L CNOT8 GPC4 SOS2 BBX EIF4G2 PRSS8 SCFD1 HTR1F ALDH18A1 SLC6A8 TPD52L1 DPPA4 CYSTM1 C5AR2 SLC2A5 AS3MT TINAGL1 CDH11 TMEM164 CAMK1D IL17RD CLIP1 DGKD ASAP1 TASOR2 TCAIM CSRP2 ITGB4 MRPL30 SNRPN LRCH4 LASP1 SFN CYBRD1 PNP PIWIL2 ISYNA1 VSX2 ZNF354C TNFRSF21 RBFOX1 RTTN TUNAR TSKU SDC3 DMXL2 GRK5 EXOC6B FAM171B ST8SIA5 PTK2B CD44 PITPNC1 PCYT1A PLEKHB2 ZDBF2 CCDC136 TRPS1 DRD2 IDO2 TNKS2 ZFPM1 NME7 SERHL2 CHD1 RALB PKD2 NLN SRC ELAVL2 RNF150 ZBTB34 PCDH18 PITX2 TENM4 POGZ LRMDA THOC2 HNRNPL LIN28A RND3 CRTC3 QSER1 SCNN1A ACADL FGF23 GATA4 CLSTN3 NKX1-2 SOAT2 DBX2 MYL4 MTHFD2L KLB AMDHD2 KDM3B CALCR DGKG BDNF PDLIM1 BBS9 PTK7 CCDC85A TUSC3 NRXN1 ZZZ3 ZNF518B ITGB5 PARD6G MYB NEBL PLEKHD1 MLEC GNS EMILIN2 USP11 KIAA0408 FABP2 ITGA11 SGK1 ZNF81 ARHGAP29 NSD2 GRIP1 RBM46 ZNF326 AFF3 SHANK2 TTC21B NAAA DKK1 SORBS1 SCEL CNKSR3 USPL1 BMP2 DOCK4 IGF1 NXN METTL3 PPP2R3B PRDM2 ADGRG2 GALNT2 PTPRN DISP1 RIF1 CDH6 SLC47A1 WWTR1 KCNIP3 APOA1 NDEL1 HNF4A CEPT1 CCDC172 BCAT1 SEZ6 RGMA PKP4 ZNF454 ZDHHC18 RBM11 TMEM254 SLC9A7 MKRN1 C11orf65 CACHD1 BNIP3L VGLL4 CASP8AP2 ZGRF1 STAT4 PALD1 CYFIP2 STRN CPVL EMP1 SLC6A20 ATOSB SHC3 HBS1L PTPRR SNURF SLC3A1 SLC36A1 BCL2L11 CHRNB2 GDF3 METTL14 SACK1C MGAT3 TNFSF11 WDR17 ZSCAN26 WDR19 NT5C2 PPM1K NUF2 BCL11B ACOT7 RSBN1 ZNF248 SEPTIN7 ONECUT2 SDCCAG8 PWWP2A MTCL3 WDR72 SLC7A5 ZBTB32 MDN1 AHCYL1 IHO1 RFX2 MPV17L ADGRL1 FN1 SPTBN4 PORCN CDH2 GRIK5 ZSCAN10 RPS19 HLCS RAB27B E2F5 LRP2 STEAP3 ALDH1L2 MAPT MB21D2 ZNF385D SMOC1 YBX2 ATP23 SVIL STON1 DENND2A CERKL FHIP1A TEAD2 GNPDA1 TRIP10 GFRA2 STON2 SLF1 PRKDC PIP4K2A PLXNA4 STK3 FAM110C HNF1B A4GALT LPP FBLN2 PCP4L1 PODN POLR1A ERBB2 NTN1 NFATC3 NFATC2IP LRRC1 PREP MAP3K20 FAU CRADD AGAP1 PRSS35 POLD1 PLEKHA7 NARF ITPK1 ARHGEF25 TSNAX GRK3 MAST1 CASS4 RHOQ UPP1 ACLY ZFP30 PCMTD2 HS3ST3B1 ARHGEF2 IQSEC2 CLEC16A WNT5A HS6ST2 WIPF3 NADSYN1 PGBD1 SLIT3 MACROH2A2 BCAR1 FHL3 CNMD DENND2B SLC27A4 MX1 C9orf85 GNGT1 SOX5 INPP5D PTK2 FNTB SLC35F1 LGALS4 CECR2 ZNF383 CNOT6L CFAP69 BICD2 COLGALT1 CEP290 MPPED2 ESM1 SOS1 LIPI DDIT3 TMEM237 GARNL3 CACUL1 RCOR2 SIAH2 USP53 SENP2 EZH2 COL13A1 ARHGEF12 NFATC4 HES3 TFEC PYCARD UACA RFC1 ADAM10 KCNT2 CAP1 TMEM63B FAF2 OGA CCDC112 EPHA10 EFCAB13 EFS PSAT1 LIFR LRRC4B VWC2 EPHB3 HAPLN1 STC2 MAP1B RHOT1 NFX1 PDHB CPN1 PARD6B ELMO1 PBX3 KDM5C UBE2H VSNL1 SHF PHLDA3 IRS4 HAPLN3 MAB21L3 PLPP1 ANKH SOCS2 XPOT TUBB4A RFX7 STEAP2 ARF6 KLHL26 RNF217 ZFAND4 SLC12A9 EDDM3B FYN PTCH2 ZNF630 MEX3A SCG5 MTCL1 SETD5 GRK7 SUSD2 SHANK1 AFDN PHAX DKKL1 TAP2 TOMM40L DCHS2 KIF2A GRHL1 KIAA0825 PLCH1 NUDT3 ADAMTS9 HADH ZFHX3 RASGRP2 FRA10AC1 SLC29A1 USP6NL KDM1A DAPK1 MAB21L2 GLRB ASPNAT PHLDB2 EXTL1 USP54 RHPN2 GTF3C1 CD52 VWCE UGCG TRIM71 F2RL2 TMEM45B PRMT8 PHKA2 COX6B2 GCA PPP3CB ULK4 XIAP LRATD2 CTHRC1 PGD PPP1R16B KMT2A RTN4RL1 PDE9A WDR93 ARHGAP10 TNRC6B KLF7 EFR3B NODAL PHACTR1 SLC35D1 GPR171 CASTOR2 SLC6A11 IL21R SNAP25 FLRT3 KLF6 AICDA NPTN CCND3 RAP1B FGF11 IGFBP3 EPB41L4A ID2 HABP4 TUSC1 OSBPL11 TEX9 SOX11 CDCA7 TMEM131L CALD1 GPR50 SIX4 TMSB4X TFCP2L1 SIK2 SLC26A4 ALDOC DDX6 LAMA1 ZNF672 NPR1 CCL17 NAB2 PDE8B TNS4 PTPRT MDFIC RCOR1 TRIM24 DCPH1 FGF12 MAGI1 LANCL3 COX7B2 NOS1 TCP11L1 CPLANE1 NCOA1 ADAMTS10 INA ETV1 ERBIN PPP2R2C CTSC DOK2 GPAT4 BFSP1 CCSER2 ITGAM STAT5B CALU EPDR1 C1orf115 CDH22 CPE FAM13A GRIK4 PPARGC1A GSN SYT10 YAP1 SLC36A3 RNF130 ETS1 SPARC RSAD2 RAP1GAP2 DOK6 ALS2 TMEM38A ZNF35 NEXN SGIP1 WWC2 MAGEF1 PARP12 TRPC4AP FOXD3 SLC60A1 EXPH5 HIC2 TANC2 MCUB ASIC2 PTCH1 HLA-DOB TNRC6A DENND5A CABIN1 MED31 FAM168A ZNF112 SLC25A48 DAG1 RASSF2 CFAP44 TGFBR3 PTN IKZF4 NMNAT2 HDAC5 LMO7 TLR8 SLC39A14 BARHL2 KCNQ3 CADM3 FMNL2 FOXS1 SLC4A2 ACSF2 GDA NCEH1 SNX2 P2RY12 SNX30 SCIN DDIT4 SLITRK6 C3orf70 ADAM23 CENPE COL18A1 XPO1 CDH9 FSTL1 STAT1 FZD8 NIPAL2 BRINP2 PCDH1 B4GALT1 GPR107 SYT1 MTR MYT1 ABCD4 SMAD9 HYCC2 RBPMS CRABP2 RELN FGF8 SEPTIN9 ZNRF3 GLG1 MARCKS B4GALT3 BCAT2 FBXW8 TSTD1 CRACDL CLYBL SEC31B PIK3IP1 LDLRAD3 OTOP2 RYR3 SIAH3 LRRC43 MYCN CNNM2 EDA CHD8 CACNA2D3 ACSS3 PYGL CCDC141 DTX4 KDM4A NFE2L3 CACNA1H COL26A1 RNF41 NAALAD2 SYTL2 BPIFB6 ZFP1 JAKMIP2 HERC6 ZBTB43 PPM1B MAP7 WNT16 FZD10 SERPING1 GOT2 ABHD17A PPM1E SLC1A1 RAPGEF3 LRAT PTPRJ ADAMTSL1 BEND5 ATF2 APC2 CACNA2D1 UBE2E1 PTPN13 VANGL1 CAMK2D FNIP2 ADD1 TBC1D8 SLC2A1 ZC2HC1A WASF3 PAX5 PPP2R5E LEF1 SGSM3 HAUS6 RIMBP2 OCLN BAZ2B ZNF532 ITGAL BMPER SH3TC1 MYO9A TNS3 BEND4 ZNF260 PDZD4 TFG KIZ MAP3K5 LETM2 APLP2 ADGRL2 RDX ZNF365 AGPAT4 RBM15 KIAA1217 DAPL1 FZD5 TMEM87A ZZEF1 MPZL3 COL11A1 ZNF566 IFT122 LRRIQ1 GCNT1 CHD1L PHACTR2 PHF21A ZNF239 SLC1A4 THBS3 FLYWCH2 FRS2 IKZF2 COQ9 RFWD3 PRELID2 CPT1C TUBA1A ORC3 KCNN2 GLDC LIMCH1 GPR158 ARTN PDE5A RFX4 TMEM59L PLCXD3 TCEA2 GDE1 UBE2G1 BMP7 CEP170 LAPTM4A LARP7 EPAS1 S100A10 FAM222B TAFA5 ZNF292 PDK1 IL1RAP MAP3K4 RNF2 R3HDM2 TENM3 CTSF ABCB8 NALF1 ABHD17C FBXW7 NAP1L3 PHLDA2 TIMMDC1 TRIM36 ACP5 CACNA2D2 UST BCAP31 INTS2 PCOLCE2 FBXL7 TOX3 SEC31A GGA2 MSX2 KANSL1L TPPP2 GLS TEX11 ZYG11B HECW2 SHE LMBR1 COL4A1 CAMKK1 TSGA10 DYNLT3 RCN2 CCNL1 SCN3B FIGNL2 NIN CETN3 LATS2 SECISBP2L CBX6 MANEA AASS NAV1 TUBB2B WWC3 SEMA3G MAP2 ANXA11 SORL1 XKR6 COL25A1 TUFT1 NDRG2 FREM2 SAMD4A ANKRD12 RET ARFGEF1 STEAP1 RGS7BP CAP2 SMG6 DPP6 KDM5B ATP13A3 PPM1D MKNK2 IL25 ECE2 LSAMP HMGA1 SFRP1 ADAMTS12 PRXL2C METAP2 MYO1B KDM4B SLCO3A1 NAP1L2 RECK HDAC9 ADGRG6 HDAC7 LTBP2 NPC2 TOX NOG ZNF512 FOXN3 NRGN KCNK1 H1-10 BCOR GATA6 TGFA BACH2 TMEM178A DHX29 GPR155 ARHGAP31 SLC13A5 ANO1 DEGS1 ZBTB5 STC1 TNIP2 SLC9A8 PGS1 LRIG1 L3MBTL3 TGM1 IQGAP2 PRXL2B MYORG LPCAT2 ADCY1 SGPP1 COL4A2 TET1 FUCA1 ZMIZ1 CXXC5 HIPK1 DLG4 CHGA ZIC3 GUCY1B1 FLNB PDGFRA ARL4A NID1 SP8 MARCHF8 NPTX1 GPR87 CELSR2 PAQR7 FAM111A TP53 PRKACB YOD1 RNF17 RGMB ARL6 NFIB SMAD3 PMM2 TFAP2A MTMR7 TRERF1 PCK2 CCDC85B MGAT5 CFAP141 ZAR1 SREBF1 DGKB MACROH2A1 LHX8 DYNLT5 CRYBG1 TMEM132B ANKRD6 ADGRB3 SEPTIN11 KCNS3 TRAF4 COMMD1 ACTR2 TRIML2 PRKX EP300 GREB1L IFT38 HEATR9 TULP1 SLC2A6 GDAP1 SNX1 TLE4 SCUBE3 ENAH STPG1 OAF TM4SF1 USP48 FGF2 FAM221A SEL1L CNTFR PHF20 RND1 KIF21A AHCYL2 FRMD6 NDRG3 SPSB4 UGT8 PLOD3 UGP2 ACAP2 CDC42EP2 ARHGEF6 MAGI2 GSX2 PRKCZ CHD5 SLC35G1 ZYX TGIF2 P3H1 HERC5 PROM2 PGAP4 RASSF5 PIEZO2 RHOT2 DNAJB6 PRLHR PCDH8 PDPN GPRASP1 TCN2 MAP4 RPUSD1 PDE3B FGFR1 ARL14EP MEGF9 ZPR1 KIF3C PROX1 F2R PITPNM3 FOXA2 LMNA GPT2 HELZ ARHGAP18 JAZF1 ARHGAP32 RCAN2 SEPHS1 WDR35 EPHB4 EIF2AK4 GNAI2 IGSF11 CPAMD8 TTLL9 SNX24 STX17 MYH9 KAT7 SLCO5A1 CBR3 ACAN EGLN3 CC2D2A B4GALT7 SLC26A3 PREX1 NANOG HSPA12A FBXO11 SLC26A5 SH3RF1 ELOVL6 TSPAN18 NKX1-1 CHRNA3 TBXT BBS2 UBN2 TMEFF2 REC8 CAPRIN1 FSCN1 PRDX2 ARFRP1 STAM2 PPP1R14A MCC SACK1F DNAJC22 AJAP1 CLVS2 TSHZ3 CTSO ZFP14 KIFC3 RNASE10 KCTD1 BEX1 FGD6 NTM NTN4 COL23A1 DNAJB4 MME HABP2 PLS3 LOX FYB1 ACACB FAM53B OBSL1 SYTL3 HTR4 CCDC88A HS1BP3 APOE FOXRED1 SMAD6 KRT8 IMPDH2 SSR1 PLXDC2 AFAP1L2 SUSD3 SLC39A8 SPNS2 FOSL2 SPR ITGA5 PRKAR2A SV2C OTUD3 MTX2 DAGLA MYOF TSPAN14 PTH1R SND1 FBN3 ZFHX2 RALGAPA2 ESCO1 ICMT SMG7 KIF5A TTC39B FOXI3 SLC7A7 BEND7 FKBP10 RNF19B PARP8 GLI2 LSM6 ANXA2 RCN1 PHGDH RASL10B DAB2 IFFO2 AGK ATP10D PHLDA1 DNAAF9 HS3ST4 SRP9 TNFSF13B SLC12A4 ARHGAP26 ERG28 GNMT UNC80 NOVA1 GNG12 PMEPA1 ANO6 SNX18 SLC36A2 CELF4 SLC37A2 SPTBN1 SCN9A PACSIN1 GBX1 SMAD4 ABCC2 RAI2 CDH3 RBBP6 SLK PRDM5 CYRIA OTOG ANXA5 CDH1 KAT2B TVP23A DPEP2 IGFBPL1 GABRA2 ITPR2 CUX2 NXPH1 TANK PTCHD4 TRHDE USO1 TYMS OSMR ALDH7A1 GAD1 BAG2 PES1 APBA2 CHCHD10 DOP1B WHRN PAX1 IGF2R MCTP2 FSTL5 CD70 MAPKAPK5 FRMD4A KLF5 DCBLD2 KRT7 AP2B1 ANKDD1A COL5A3 TBL2 CDC73 SUSD4 MCTP1 EEFSEC BRD2 PHLPP1 ANXA6 RASA1 SETD4 SLC1A6 MRPS9 CANX B4GALNT4 CDIPT SATB1 CDX4 WNT10B AQP11 GSTA4 PTBP2 AP2A1 FAM199X CYP4B1 FZD2 SPPL2A RHOBTB2 NDNF SLC8A3 NIPAL1 EHD4 PNLIPRP3 TMEM178B PDE4B CCR4 B4GALT4 PIM2 DOCK1

Column: mmc4.xlsx-Cluster_HYPO_Ea-P2G_associated_gene
Genes (1053): SYNE3 KCNQ3 CTSH OCLN DNAJB6 NRG2 TNRC6A NUP85 LRRC1 ACSF2 PRR16 TNS3 NKAIN1 PSD3 NEBL NFE2L2 CSRNP1 WDR19 LRP8 RNF19B LTBP2 PHF21A ZDHHC18 IFNAR2 ENPP4 KIFAP3 COL4A2 RBFOX1 CCDC117 ELK4 FAM174C MTDH HAPLN1 TFAP2C PRKCA SGIP1 FADS3 RGS7BP THOC2 PDXDC1 FBN3 PCBP3 SRRM4 CACNG8 CYP7B1 RCC1 COX6B2 PLA2G15 KIFC2 TNNT2 TIE1 TMEM63C FLRT3 SMCHD1 ATP6V1C1 ZNF521 PKP1 ZFPM1 DNAJC25 NDRG3 DKK1 COL5A3 CDC14A APRT FIGNL2 FBXW8 IDO2 AMPH APLP2 SMPDL3A CNR2 KIAA1217 FEZ1 LHPP CREB3L2 PSAT1 RPS15 BCL11B C14orf39 MMP17 PLEKHD1 TSPAN1 ARFRP1 ARHGAP31 PHLDA1 MAP4 KRT19 TEAD2 PRKCZ LHX5 TNFAIP3 SLC36A2 SERPINF2 GRAMD1B STXBP6 ARID3A IGFBP2 PIM2 SETD5 ZDHHC6 CSF1 TRIM71 AHCYL2 COL4A1 STON2 TTC7B CASTOR1 TSPAN14 ASAP1 BCAR3 WNT11 ELOVL5 NDEL1 ZFP1 ZNF74 RBMS1 CACNA2D1 PGBD1 KIFC3 SHTN1 GALC NPR1 VOPP1 ST3GAL2 GALNT2 RND3 BAIAP2 SMAD6 G2E3 ACSS2 ZNF804A BCAR1 CDK6 PES1 ELOVL6 ETS2 DPEP1 PXDN CD44 FZD10 EPS8L1 TOGARAM2 DYNLT5 NSD2 ELF3 MRC2 PHC3 RHOU COLGALT1 SLCO3A1 ZNF248 SLC26A11 ONECUT2 GCNT2 RNF150 RHOQ SCNN1A SGPP2 SPATS2 MORC3 RASGRF2 AKAP12 OTOG HHIP CSNK1G2 GLIPR1 FBXO47 SYNGR1 SRP9 PAN2 ATP6V1G3 CASS4 PCDH20 CASP10 SF3A3 BDNF CHST9 TSGA10 PARD6B RNASEK TPPP2 ORC3 SGMS2 PRMT1 BCAP29 DAPK1 SLC30A4 COL18A1 EPOP ENDOD1 MB21D2 SGK1 DNMT3B EP300 CALHM5 COX7A2L ARL14EPL PPP1R16B CDH6 EZR PPARA CTSC KLF9 DPYSL5 FMNL2 THBS1 SLC7A1 AMOT SIAH2 DIAPH1 TFF1 NBR1 SEC14L1 TRIB3 KREMEN2 RBM15 ZMIZ1 BUB1B TNRC6B TINAGL1 OAF CDX2 STAR GSN LIN28B ASGR1 OTUD3 CDA TANC2 NCOA1 ADGRB2 ZFHX2 B4GALT6 EFCAB13 IGF1 EPHB4 PIK3R5 APC2 NTN1 DENND4C SLC47A1 SERHL2 EI24 RELN ITGA5 ABTB2 RETREG1 ZNF205 ARHGEF16 IL6 DAG1 IGF2R CECR2 LURAP1 LDLR GPAT3 CUX2 CERS4 DENND2A PTH1R RESF1 MPV17L KATNAL1 ZSCAN10 KCNG3 NUPR1 NGF TMEM150B LIN28A TLN2 ATXN3 STEAP3 NIN TLE4 EEFSEC PLXDC1 GLRB VEGFA RALGAPA2 ST8SIA2 GPRC5B TNFSF9 TOB2 RASGRP1 PRKCI DDIT4 PEX5 FRMPD3 TFAP2A L3MBTL2 FRMD4A NFYA TBX2 RNASE10 MEAK7 L3MBTL3 RAP1GAP2 ANXA2 BTRC JPH4 SNX18 SNX3 ZNF268 HNRNPL SASH1 EZH2 HYCC2 ADAMTS9 CCNYL1 ABHD4 PDCD11 SLC36A1 FLRT1 CAPRIN1 LGALS4 ABCA1 LETM2 IQGAP2 DACH1 FANCD2 VIPR2 SLC45A4 CNKSR3 TBC1D1 RFX2 RNASE12 PTGES ARL4C FOSL1 KRT18 IFT88 MINDY2 KRT8 PPFIBP1 RALB PRDM2 SMPD3 TNFRSF19 NUP210 GPD2 SLC52A3 TSPAN33 FGFR3 MKX GATA6 FOXRED2 PCDH8 PDGFRA PDE5A WFDC1 NKX1-2 ZDHHC20 BMP7 ABCC5 AP1AR ADAM10 EFR3B ERAS ISOC1 RDH11 DUSP5 SERPINH1 OLFM2 GRN GDPD5 SGK3 FOXD3 RPRD1A PLAU PHACTR4 SLC27A6 ELAVL2 RAD23B MOSPD1 GPC1 TMEM59 TIRAP MTAP CAMK2D COL22A1 LAMC1 TEKT3 TMEM45B LAMB1 SPTBN1 DAGLA POGLUT3 UTRN NPC2 UBE2H MALL KCNS3 LRRC3B SOAT2 PHLDB2 CRACDL ELAPOR2 FAF2 ATP8A1 APOE RAB11FIP3 UGP2 COTL1 TRIB1 SLC2A6 YPEL2 FGFR1 PDLIM1 ITPRID2 USP49 CTSV SEPHS1 QSOX1 KLK9 CD81 EIF2AK4 B4GALT4 CLDN1 F2R CDC42 TSKU NMD3 CCDC6 ARF6 AUNIP LATS2 TMEM95 KCNQ2 TAFA5 SLC20A1 EFNB2 FBLN2 TUBA4A CPN1 TMEM238 ABHD17A ING3 HNF1B ASS1 ADCY3 PRKDC DACH2 FZD2 MYL3 KCNH3 LCLAT1 FREM2 CELF5 TMEM65 PXDC1 STON1 ANXA11 PCYT1A SMG6 RGMA XXYLT1 DCT RNF44 GPR50 CPE ADGRL2 HACE1 CFLAR CFAP44 SULF2 MYL4 TRPC1 DKKL1 CLIC6 SH3TC1 PLAC9 TIMP1 ODAD2 GJC1 URB2 ADD2 CACNG7 ATP2C2 PRDM4 LRRC43 NANOG YPEL1 SYTL2 RBPJ SLC1A6 SSBP4 ZAR1 MMP14 SLC1A3 HPSE2 SLC12A7 MTR RASSF1 NTSR1 ECE1 PITPNC1 MAPT TRAPPC2L NT5C2 CCR8 ZNRF3 PAK6 CENPE CMTM8 PGM2 PLAUR CACNA1A ULK2 ESRRB AFAP1L2 CBX6 TP53 IGSF3 OSBPL6 VANGL1 ID2 NDRG2 ZDHHC14 TRPM6 PIK3R1 ME1 RARS2 SOX17 DKK3 MME PLCG2 SATB2 NFE2L3 PDE4B TEC GM2A NKAIN4 TGFA CLN5 DSC3 MEIOC ASPG PSAP CRTC3 SH3RF2 AGK SPIRE2 IRX4 GABBR1 SLC39A8 NELL2 PRPF18 PRKG1 COL26A1 ZNF35 MANEAL HABP2 ZMAT5 AGBL2 EHD4 FHL3 EMILIN2 MYCN PPP1CC NOSTRIN SRC RAPGEF1 KLHL26 KLK11 TIMMDC1 SCN3B NAV1 NUP107 DCLK2 EXT1 SYBU N4BP3 RASSF2 SPECC1 HDGFL3 UQCR10 SDCBP2 RALGDS TYRO3 TM4SF5 SLC24A2 MAL2 MED31 KLK14 EIF4G2 ZNF331 SLC43A2 BEX3 OSGIN1 CST6 SH3PXD2B MKRN1 ISYNA1 NLRP12 MPPED1 CMTM7 TMEM94 CARD19 ERG28 SLC36A3 ZSCAN26 FLT3LG ANKRD44 SP8 PLCH1 MALT1 BICD2 RPS6KA5 XIAP KIF21A DOCK5 F2RL1 BTBD16 GRAP2 PHTF2 KIRREL1 MAPRE2 HSPG2 TSHZ3 ACAP2 LRRC8D LPCAT1 ETS1 MYOF BCLAF1 ARL8B SHISA2 CPEB2 ADAM33 CHSY1 PDSS1 PITPNM1 TMPRSS2 TBC1D10A EIF4A2 PCOLCE2 SLC25A24 MISP EMC10 N4BP1 PTGFRN SFN RAB8B BMP2 LIMK2 MTHFD1L CELF4 SLC13A5 SYNPR MLLT10 ELMO1 PPP1R3D SETD4 RDH10 PIAS1 ST3GAL4 CRLF3 TEAD4 PHLPP1 PEDS1 PLA2G10 FST BMPER MRPL18 SLC25A13 GRIK5 PDZRN4 SH3RF1 CCNL1 ZNF667 BTBD9 MCM5 IHH ZFP91 VEGFC GPAT4 ABCC2 PDGFC BEND7 STOX2 CTC1 TCAIM NOG BICDL1 EDDM3B FMOD IRF2BPL EPHA7 CTSL HIP1 RGS9BP ADD3 STAT5B WWC2 SPNS2 MSH2 ZNF654 MEGF9 LRATD2 IFNGR1 CNNM1 POLD1 GPX6 IL17D PGD RAB38 U2SURP PDPN TFCP2L1 NFASC TMEM254 NES KLF6 PIP4K2C CLSTN2 TLL1 CTHRC1 ANKH MAP1B GREB1L JUP PDIA4 ACACA ABHD10 DENND2D KLB RRAD CHFR TMEM132D SEL1L3 LAMA1 TCEAL9 SH3D19 FN1 FBXO3 IQCK FGF11 HNF4A ESCO1 FBLN1 FNDC3B RHBDF2 HAPLN3 NID2 TUBB3 ATG9B CCSER2 PECAM1 SLC16A9 FNIP2 IMPDH2 SP4 TBC1D22B AFF3 RAP1B EPAS1 CCDC40 RFC4 PPARGC1A NAALAD2 GPT2 NIPAL1 LIMA1 ATOSA ADAMTS1 LRIG1 PABPC4 SACK1F NXPH1 SLC49A3 VARS1 GNA13 PDIA6 ZIC3 TBX3 JADE1 LDLRAD3 MSX2 EMP1 COMMD1 PHLDA2 CHD9 PREX1 PITX2 ATP5F1D MPIG6B ARMC9 ARHGAP18 CDH2 CLDN7 CNOT10 B3GNT8 ZNF518B SLC10A1 CRABP2 AK5 TAP1 SLC34A2 HACL2 PRKG2 USP54 NOS1AP EPCAM APOA1 NDNF SOD2 PRSS35 ALPK2 FOXS1 FAM135B KLHL14 GPR107 INPP4A ZPR1 IGSF11 TMCC2 MMP25 BRCA1 TNFRSF12A SLC29A1 GATA3 ENO1 ADCY2 XPO4 ARHGAP26 SEMA4B NEK7 LRPAP1 MARCHF11 UNC5C SOD1 SLC39A2 GSTA4 PPP2R3A RIPOR2 HDAC5 FRAS1 IRS2 GOT2 ACSS3 FGF10 PMM2 CDC42BPB SLC1A1 P3H1 TSEN2 SPATA6 PATJ TJP3 DOCK9 SDC1 NPSR1 PHF3 CCDC112 GMDS COLEC12 CNTN1 C11orf65 PTGIS PPARG ELAC2 LHFPL4 MAP7 FARP1 ERBIN NID1 ST6GALNAC3 MARCKS CCN3 FAM222B RASGRF1 SMO HELZ AFDN SLC35E1 SLC6A9 NR1H4 ENTHD1 TXNDC16 F2RL2 BPIFB6 ATP6V0A1 MSRB3 ARHGEF25 GALNT11 SMAD3 MYO1B NSUN4 RBL2 CEP170B TSPAN18 SLC7A7 DLC1 RASSF8 CCR4 BCL11A HADH CYP2S1 ZNF536 DLG1 CPT1C FNTB RFC1 DOP1B NCAM1 EGFLAM KLF17 PHACTR2 AHCYL1 AMOTL1 CYC1 SPSB1 CAPN2 TMEM237 SPOCK2 CALD1 DBX2 ERH LPCAT3 ACTN1 DTNBP1 PLEKHA7 KCNQ1 PABIR2 MYH9 ETV4 PAPOLG AICDA SLC7A2 PTPRN NETO2 PREP NCK2 LASP1 SLC1A5 PRELID2 TMX4 NEO1 STK3 ZSWIM4 FOXRED1 ABHD17C NMNAT3 EXPH5 PHLDA3 PMP22 TRPC4AP KRT32 RECK ASCL2 SLC26A4 ESYT2 ITGB3 PCSK1N GPX8 LGR4 EPB41L4A HMCN2 PNISR ST6GAL2 PEAR1 DNMBP NDRG1 GDF3 OSBPL11 C20orf96 COL23A1 DEPTOR GATA4 NPAS2 PDP2 MSI1 SCFD1 ARTN HSPA12A MAPKAPK5 LIFR ARL6IP5 RAB3IL1 KIZ SLC10A4 SLC9A3 CEPT1 SLC23A2 GLDC SHQ1 FUCA1 SVIL PLCXD3 SEZ6 MTA3 PHYH WNT9A MFSD12 NRG1 SYCP2 TNS4 DNAJB1 ENAH ZNF286A CNOT6L SLC35G1 SAMD8 HDAC1 CBR3 PAQR8 POLR2E FLNB CSNK1G3 IFT38 DNASE1 SIK2 RALGPS2 SLC25A3 PROX1 ADGRL1 ZNF423 EPHA10 ABTB3 SMAD9 AGFG1 SUN3 PKIB CPLANE1 WWTR1 TASP1 ANKRD27 LHFPL2 MAP3K5 PRDM5 FBP2 PHKB S100Z ATP23 RARG WDR93 RNF41 E2F5 MYO9A PALLD PLAC1 DLG4 RTN4RL1 TDRD10 NIP7 POP1 PHGDH SPAG9 TMEM196 CNNM2 ZFP30 S100A14 SRR
